Paper: PMC5248611
Gene lists read by software from the paper's tables and supplementary files (Rummagene). Names were converted to human gene symbols, whatever the organism studied; row order is not kept.

Column: HUMU-38-226-s002.xlsx-SupplementaryTable4-Unnamed_11
Caption: Supp. Table S1. Sequences of the BRCA‐targeting single molecule molecular inversion probes. This supplementary table is provided in the supplementary Excel file.Supp. Table S2. Variants called in 107 FFPE OC samples that are not present in our in‐house database of germline BRCA1 and BRCA2 variants. This supplementary table is provided in the supplementary Excel file.Supp. Table S3. Rate of concordance of BRCA1 methylation status in tumour samples at diagnosis and later in the therapeutic process.Supp. Table S4. LOH analysis of 107 FFPE OC samples based on heterozygous SNVs at chromosome 17 (BRCA1) and chromosome 13 (BRCA2). This supplementary table is provided in the supplementary Excel file.Supp. Table S5. LOH analysis based on the A‐allele frequency of available informative SNPs at the BRCA loci.Supp. Table S6. A: Pathological review of the ovarian tumours derived from germline BRCA mutation carriers. B: Pathological review of the ovarian tumours derived from sporadic patients  Click here for additional data file
Genes (6): COG1, COX10, VAT1, BRCA1, TUBD1, IFI35
